Paper: PMC7825554
Gene lists read by software from the paper's tables and supplementary files (Rummagene). Names were converted to human gene symbols, whatever the organism studied; row order is not kept.

Column: ijerph-18-00405.nxml--Unnamed_0
Caption: In this phase, the results of all 10 boots were compared. **Table 3**  COF values for all footwear obtained from different methods and ice conditionsFootwearF1F2F3F4F5F6F7F8F9F10
Genes (8): ATP5PF F10 F2 F3 F5 F7 F8 F9
